Paper: PMC6877547
Gene lists read by software from the paper's tables and supplementary files (Rummagene). Names were converted to human gene symbols, whatever the organism studied; row order is not kept.

Column: Table_7.XLSX-RBP_FPKM-Unnamed_1
Caption: that their associated RPBs may play functional roles in circRNA biogenesis (Figure 2F and **Supplementary Table S7**)  Click here for additional data file
Genes (8): CNOT4 G3BP2 PABPC5 PCBP1 RBM38 RBM4 RSF1 SRSF9

Column: Table_5.XLSX-ceRNA_filtered_byExpression_fil-Supplementary_Table_S5_Identified_ceRNA_pairs_during_embryonic_muscle_development
Caption: are key regulators during myogenesis, are strongly regulated by multiple circRNAs (Figure 4A and **Supplementary Table S5**)  Click here for additional data file
Genes (30): AGL CRAT CTNNB1 CTSB DDX17 DKK1 DNER FGF2 GNAO1 HMG20B HMGCR HOMER1 IGFBP3 KCNH2 KLF5 MAPRE3 MYL2 MYL4 NOTCH1 NUPR1 PITX2 PTGIS RPS6KB1 SKI SKIL STC2 SYNGR2 TLL2 TNNC2 WNT10B
